Paper: PMC1878486
Source: Rummagene, which extracts columns of genes from supplementary tables. Genes are given as human symbols even where the study used another organism, and not in the table's order.

Column: 1471-2164-8-117.nxml--Gene_Name
Caption: groups of genes that represented common cancer pathways were checked for correct expression changes [**1**]  The top 16 up-and down-regulated genes between normal cervix and cervical cancerKRT19DSPTOP2AAQP3ZIC2PPAP2CFXYD3NUSAP1CDC2PTTG1SLC2A1CDCA5PRO1073PIGPC1UBE2CAMMECR1DOC1LUMCYR61LAMA4PKIGMATN2TFPIA2MLEPRURBDDR2ANK2TIMP2NRASGNG11FHL1
Genes (30): A2M, AMMECR1, ANK2, AQP3, CCDC80, CCN1, CCNL1, CDCA5, DDR2, DSP, FHL1, FXYD3, GNG11, KRT19, LAMA4, LEPR, LUM, MATN2, NRAS, NUSAP1, PERP, PKIG, PLPP2, PTTG1, SLC2A1, TFPI, TIMP2, TOP2A, UBE2C, ZIC2
